Paper: PMC8560264
Source: Rummagene, which extracts columns of genes from supplementary tables. Genes are given as human symbols even where the study used another organism, and not in the table's order.

Column: BMRI2021-6673655.nxml--Gene
Caption: in the overlapped DEGs via the string database and cytohubba module are shown in **Table 1**  Function of the top 10 key genes at the hub core of the PPI networkTTKCEP55KITDTLE2F8SOX9ERCC6LKIF18BTHY1CCNE1
Genes (10): THY1 SOX9 KIT E2F8 CCNE1 DTL CEP55 KIF18B TTK ERCC6L
